Gene lists read by software from the paper's tables and supplementary files (Rummagene). Names were converted to human gene symbols, whatever the organism studied; row order is not kept.

Genes (5): PTPN11 RAF1 LZTR1 NRAS SOS1
Column: 41598_2025_Article_30881.nxml-Table_1-Compound; 41598_2025_Article_30881.nxml-Table_2-Complex; 41598_2025_30881_MOESM1_ESM.docx-0-Compounds; 41598_2025_30881_MOESM1_ESM.docx-1-ID; 41598_2025_30881_MOESM1_ESM.docx-2-ID; and 6 more

Paper: PMC12789425
